Paper: PMC6495114
Source: Rummagene, which extracts columns of genes from supplementary tables. Genes are given as human symbols even where the study used another organism, and not in the table's order.

Column: zqhw-14-1595957.nxml--Patient_ID_reference
Caption: formed by 11 patients, aged from 49 to 88, 8 male and 3 female (**Table II**)  Intervention groupPI1PI2PI3PI4PI5PI6PI7PI8PI9PI10PI11
Genes (10): PI3, SERPINA1, SERPINA4, SERPINB1, SERPINB10, SERPINB4, SERPINB5, SERPINB6, SERPINB8, SERPINB9
